Paper: PMC9452811
Gene lists read by software from the paper's tables and supplementary files (Rummagene). Names were converted to human gene symbols, whatever the organism studied; row order is not kept.

Column: Table2.docx-0-TF; Table1.docx-0-TF
Caption: Click here for additional data file
Genes (201): UBTF ZEB2 SIN3A TCF12 CREM E2F1 NCOR1 E2F6 TRIM28 GABPA GMEB1 IRF2 NFXL1 ZFP91 ATF4 AFF1 ARID3A NR2C1 ZBTB40 ZNF282 ZBTB5 BHLHE40 CTBP1 MLLT1 PRDM10 CEBPB PYGO2 NFATC3 MAFF NR2F2 FOXK2 ATF2 NR2F1 ARID2 GATAD2B MXI1 ZMYM3 NRF1 ARNT ZBTB33 NFYB HES1 TCF7L2 EMSY JUND GATAD2A MYC TCF7 SMAD1 THAP1 SETDB1 MAX SMARCA5 BCOR E4F1 TBL1XR1 POLR2A SIN3B CDC5L CTCF ZKSCAN1 RBBP5 POLR2B LEF1 ZZZ3 ZNF184 HDGF SIX5 MEF2A MTA2 ETV6 ASH1L KLF16 RUNX1 MTA3 CUX1 CBFA2T3 DEAF1 SREBF1 RCOR1 BRD4 NR2F6 ZSCAN29 SMAD5 PML MBD2 PHF21A DPF2 SMARCC2 CBX5 JUN E2F7 USF1 CHAMP1 MYBL2 CC2D1A RFX1 ATF3 REST SKIL FOXM1 MITF ZBTB7A HDAC2 IKZF1 CBX3 SOX6 NCOA2 NEUROD1 MIER1 ZNF24 ELF1 ZNF280A FOSL1 RFX5 STAT1 ZNF830 TAF1 MEIS2 ZNF263 NCOA6 GABPB1 HMBOX1 ELK1 SMARCB1 ELF4 CBX8 GATA1 ZNF143 EHMT2 MAFK SAP30 HDAC1 CBFA2T2 HCFC1 EGR1 SNIP1 ESRRA THRAP3 ZNF407 CBX1 NFE2 NFYA ZNF639 ZBTB2 SMC3 E2F8 TAL1 RNF2 L3MBTL2 BRD9 ZBED1 ZBTB11 IRF1 MGA NCOA1 ZNF316 TEAD4 ARHGAP35 MNT TAF7 TBP ZNF318 HDAC3 ZNF384 STAT5A NBN USF2 BACH1 BMI1 NFIC SP1 E2F4 MTA1 ZNF592 JUNB TAF9B ZNF274 DACH1 YY1 NFRKB TRIM24 PKNOX1 SMARCE1 MYNN RLF PHB2 GATA2 CREB3L1 KDM4B CTCFL NUFIP1 ZHX1 RB1 STAT2 SMARCA4 EP300 RAD51 ATF7 PHF20 ARID1B
